Paper: PMC9794516 (part 2 of 2)
Gene lists read by software from the paper's tables and supplementary files (Rummagene). Names were converted to human gene symbols, whatever the organism studied; row order is not kept.

Column: mmc4.xlsx-K-means_clusters-GeneSymbol
Genes (2052): TAOK1, KIFAP3, PTOV1, MVD, USP11, HSP90AA1, ABCF1, DDX23, DOCK5, PPP4R2, PPP2R5D, EIF4B, MKI67, NOLC1, EPN3, APPL1, PTDSS1, PDLIM7, HACL1, CTNND1, BRCA1, EHMT2, DHCR7, PHRF1, ARK2N, WFS1, SZT2, KCTD10, QSOX1, PDE3A, RRP1B, MAP3K1, SCYL2, SSH1, SMARCAL1, RERE, PTMS, NAA38, PARVB, EIF4EBP1, MPHOSPH8, TRMT13, SLC1A5, RACK1, CKAP4, ZNF532, AIDA, ANKLE2, PATL1, CDC42EP4, PFKP, CAD, LMTK2, FUNDC2, BRI3BP, TLK2, ICAM1, AMOT, HIRIP3, RAF1, RAPGEF6, CDC42BPG, CDCA3, HELZ2, CTDP1, PHF2, ATF7IP, ATP2A2, CPSF7, PTPN2, SEPTIN9, DARS1, RPL24, USP24, ZYX, GPN1, MICALL2, CHMP2B, BRAF, SH3GL1, FYN, CAST, PBK, EHD4, ATF7, PKN1, LNPEP, PEA15, MRTFA, TENT4A, DCDC2, ZC3H13, SYNCRIP, TLE5, USP36, XRCC6, CDK13, NOTCH2, MLLT6, PDS5B, MOB1B, CDK2, SRRM1, BRD1, PAK1, GPRIN1, NDRG1, SLC4A7, CORO7, PJA1, PDCD11, IFIT5, PRKD2, CAV1, SLC35G2, BAIAP2, CBX6, HMGCS1, ASAP3, YTHDC1, PPFIBP1, HMGN3, ARID1A, INO80, STK3, EHD1, CLIP2, DNAAF2, USP5, NUDT9, ACSL3, CDC25C, MYC, TXNRD3, NFATC2, PCIF1, SKP1, CARHSP1, PSIP1, LDLRAP1, RPS20, ARHGEF1, HSF1, CSTF3, DENR, EIF3J, ZNF512B, RELCH, CD2AP, MIEN1, SLC25A3, TCP11L2, TTF2, ASPM, RBL1, RAB2A, SUGP2, GIPC1, SUPV3L1, EWSR1, CDR2, NPDC1, TBC1D9B, PRC1, PNPLA2, TMCO1, FAM133B, RNPS1, RBMS2, CDH1, OXSR1, STK4, BLTP1, GRB7, ATG2A, ITGB1BP1, PRRC2B, IRF2BPL, CAMSAP1, CCNL1, LENG8, SPTAN1, TMCC1, AKAP13, WBP4, PWWP2A, USP6NL, PTPN1, UBASH3B, ARHGAP29, HMGXB4, ARMC10, NFKB2, STT3B, PRKRA, MTDH, SMNDC1, PELP1, SGO1, CNOT2, TRIM2, SMTN, MBD4, SLAIN2, CDC6, SLC35C1, ZNF592, ALKBH5, RALGPS2, RSRC2, SEH1L, FAM117A, SMARCA4, ERMP1, CHEK2, CTPS1, TRIM22, CSNK1A1, PVR, UBQLN1, ZC3H11A, ATAD5, FIP1L1, TNPO1, BACC1, MTMR1, ADD3, CKAP2, RAB11FIP2, CDYL, KIF4A, PDLIM5, KRT18, RPS27A, MKNK1, CYB561, EIF4G1, AARSD1, NAV1, RRP12, KLF16, MFF, VDAC1, FHL2, RNF213, CYB5R1, PHC3, LMNB1, ARHGAP5, MAP3K4, MIA2, EPS8L1, GTF3C4, HMGA1, NEK9, PPP1R14C, PTPN3, AP3D1, PARP1, SAMHD1, EREG, CCDC50, KMT2E, MYBBP1A, PPME1, RPL22L1, MAP9, SEC62, DMAP1, ITSN1, MSH6, PPP1R3D, GIT1, ITPR3, PTPRK, SETD3, SYNJ1, BAG2, MYCN, STARD3NL, PARP4, MGMT, DDX19B, LUC7L, LIG1, UBE2E2, GOLGA2, SF3B2, TMPO, CHTOP, SIRAL2, CHD3, MORC2, NAV3, LIN9, HSPA4, TJP2, DNM1, PAWR, MADD, TJAP1, TSLIG2, FOXK1, KRT8, MIS18A, EPB41L2, STK10, OXR1, THOC2, MBOAT7, LAMTOR1, MTA3, TXNL1, PUM2, TXLNG, DLGAP5, DMTN, MPP3, IARS1, HMGN2, MVP, KRT7, DHX57, DHX36, PER2, SRRT, PDCD4, ZNF814, UIMC1, USP1, USP28, ILF2, USP10, POLR1G, CHMP7, NES, STK32C, PABPN1, RNMT, ATP2B1, SPATS2L, DNAJC19, RAD18, NPAT, ZNF148, CABIN1, PDS5A, PARP10, FAM111A, SPEN, PPIG, EIF2B4, USP33, DDX18, ZFYVE16, SEMA4D, FLNB, LUZP1, WWTR1, TSSC4, NRBF2, EIF3D, CLIP1, MAP3K20, GNL1, VSIR, ATF3, MOCS3, VEZT, ZNF326, PPP4R1, KLC3, M6PR, NSD3, PTTG1, KIF20A, EPRS1, CMTR1, UBR5, SMARCA1, HJURP, IRS2, WWC3, TC2N, DAPP1, RANBP2, RPAP1, PMS1, PGM2, ADAM9, DNAJC2, DIAPH1, DTL, SZRD1, GPKOW, PCLAF, SNRNP70, ALG5, SCAF1, NEO1, SORBS2, KAT7, DYNC1LI2, PPP1R35, ANKRD17, ADD1, CLTA, PARVA, CERT1, MACO1, TOP2A, FZR1, DBNL, BACH1, GYS1, CCNB2, BUD13, SLTM, MB21D2, DHX8, RPS27, UBE2E1, BLTP3B, NCOA2, DLG1, CIZ1, CDR2L, ZNF687, TRAPPC9, HDLBP, MISP, NBN, CCDC9B, HAPSTR1, RALGAPA1, NONO, PPIA, PLEKHH2, CLEC16A, PARD3, RBBP5, IWS1, PARD6B, PRKD3, CENPC, TIPIN, ELL2, ZNF711, FBRS, ARVCF, MPZL2, DICER1, ARHGAP11A, WWP2, AMFR, DLGAP4, SART1, CCDC86, THOC5, RANBP3, TWF1, CAAP1, RPS6KA1, GINS2, PGRMC2, FOSL1, NOP2, MED24, RAD23B, ARFIP1, TMEM164, XRCC1, RAB11FIP5, NIPBL, MEF2A, HNRNPA1, NOL4L, PRKAA2, BTAF1, HSH2D, GNAS, TRIM28, ITPKB, OTUB1, DDI2, TANC1, PCLO, PHF13, KCMF1, ERF, ZNF638, PEX1, NMD3, ILRUN, MARCKS, EIF3B, LARP7, ANKHD1, PCNP, PPP1R14A, TAGLN2, COPA, U2AF1, H1-0, LSM14A, SSR1, KRABD3, ARL6IP6, TNRC6B, HDGF, EIF4G3, SPP1, PRRC2A, RPL30, HDAC1, CPSF1, UTP11, RAB11A, RBM12, PBXIP1, LRBA, SRCIN1, ARHGAP23, SRSF2, RREB1, TMX1, HSP90AB1, SLC12A4, EML4, SRSF5, KPNA2, SIPA1L3, TGS1, KCTD12, IGF2BP3, ZBTB14, HNRNPH2, STAT1, DNAJB14, ABLIM1, CDCA2, KIF13B, BCKDHA, NSUN2, H1-5, KRT13, UBXN4, SACK1G, RBMX, PHAX, CTIF, NEDD4, FLNA, RALGAPA2, IGF2R, NACA, SQSTM1, YTHDC2, TNIK, HDGFL2, MGRN1, LCP1, SUMO1, STK24, CHAMP1, USP20, SUZ12, CHD4, NUMB, HMGN1, KRT82, RNF169, GLCCI1, KAT8, C6orf47, KDM1A, CIC, APPL2, NUP42, OPTN, KDM1B, TMEM230, ERCC5, ANXA1, CCDC77, EIF3A, KDM3A, SPECC1, MAST2, MRPL1, DDX3X, RAB1A, TOMM20, OGFR, ACBD5, ELF1, PRMT2IP, LRRFIP2, EPS8L2, TPR, DKC1, STIM1, LIN54, IQGAP1, PHF6, CASK, NF2, FLII, RFX7, KDM2B, UBXN7, NCOA6, TACC1, ARHGEF40, MED1, C1orf198, SON, SLC6A14, RAD51AP1, DVL2, KRT10, CHERP, EIF4G2, PSMD3, MICAL3, RANGAP1, CEP57, VPS50, ATN1, TOP1, ADGRF1, MAP7D1, NFRKB, NUP210, ASCC3, MED13, CALU, SRSF1, POLDIP3, OSBPL10, OSBPL3, SFSWAP, RFC1, RPS6KA5, CEP41, SMARCD2, RAI1, CSTF2, GPBP1, ITSN2, CANX, CLINT1, MMACHC, ASF1B, AKAP17A, MLLT1, HP1BP3, LARP4B, CDKN1A, SLC20A2, LPCAT1, SCD, RPS6KA3, MTMR14, TLN1, EIF3K, BCAP31, GGNBP2, EGLN1, CUEDC1, BARD1, ZFP36L2, SYNE2, MCM2, SRSF9, DNAJC9, EVPL, SSR3, RGS3, CHLSN, OCIAD1, TRIM24, RRP15, RIPK2, HNRNPF, RSL1D1, TCEANC2, TASOR, AKAP11, LASP1, TMX2, EXOC7, GOLGA3, EEF2, WASF2, TRIP11, CDC42EP2, DNMT1, ASCC2, EPB41, SEC61A1, CXADR, FHOD1, TRIP10, MCPH1, KIF23, SNX17, ST13, ANKZF1, UBA5, PURB, NHSL3, JRK, ARFGEF1, CBX3, MMEL1, PDE8A, SND1, ILDR1, SMCHD1, NSF, NGDN, YBX1, GRK2, SLC39A7, SCAMP2, NCOR1, PPARG, MYO6, DUT, ERGIC2, RAB25, COG5, PHLDA2, ARHGAP1, TSC22D4, PSMF1, SHROOM1, PRCC, ATP11B, GOLGA1, LIMK1, ABL2, PRPSAP1, OSER1, TMC4, UBTF, SIRT6, CRYBG1, TAB2, CTTN, PDE1C, MYD88, RPA1, PROSER2, SLC33A1, SPINDOC, ARHGEF16, TOM1, COBL, NT5C, PDHA1, SPEG, TANC2, SYMPK, H1-4, PUM1, ITGA3, KIF1A, SVIL, ARFGEF2, SHTN1, ANO6, DNMBP, TRAP1, SMARCA5, RAI14, VCPIP1, EIF2AK3, NUMBL, SAFB, AVL9, CT83, RTKN2, RAB3IP, TCOF1, CXorf38, OSBP, CPNE3, CASC3, TRIO, CSNK1D, FASN, ESRP2, R3HDM2, TACC3, TOMM22, STX4, CTCF, CAPN1, MYH14, VPS13C, PLIN3, MACC1, ASH1L, WASHC2A, TRIP12, ZC3H18, GPAT3, RO60, VGLL4, WDR59, NUMA1, PHIP, EEF2K, CEP170B, SAE1, HNF4G, MAP7D3, SLX9, RBM12B, ZNF324, REPS2, PSMD11, IGF1R, UBXN2B, CD2BP2, HNRNPAB, CAMK2G, ZNF391, TBC1D15, PRPF6, SLC41A3, HNRNPH3, RRP1, SERBP1, SHROOM2, ZNF318, ATP11A, ADAR, MAP1S, CFTR, KMT2B, RECQL5, NUP93, PHF10, CLCC1, BCLAF1, LIMA1, TP53, ZFHX3, REPS1, RHPN2, MEPCE, CLMN, PIEZO1, SNIP1, NRIP1, MPG, AFTPH, BACE2, C1orf116, RACGAP1, NUP35, IFNGR1, ZSWIM8, ARHGAP18, FANCD2, ZMYM2, NASP, PLEKHA6, EPPK1, MICALL1, CABLES2, RWDD2B, SRSF11, MAPKAPK2, EPB41L1, H1-10, AKT1, AHSG, RB1, CAMSAP2, UBE4B, SUV39H1, AKT2, SLC4A4, HSPD1, NCOA4, NUP133, RTN4, AP2M1, SCAF11, PALM3, GAS2L3, ARHGAP21, MYL12B, PATJ, TMEM102, BUB3, KRT14, MYO9B, FSAF1, CCDC92, NDC1, ASXL2, UBE2O, ASXL1, YLPM1, MEIS1, LLGL2, CASKIN2, RPTOR, SLC18B1, MSN, ZNF507, SCEL, EXOSC7, RIN1, MAP2K6, ANKS1A, LSM1, SRSF4, SEC61B, TPBG, PFKFB3, VPS13D, KRT17, MASTL, SACK1D, LARP1, BICDL2, C17orf75, SLC15A4, BOD1L1, PHF23, ROCK1, TICRR, MON2, SNRPD2, MPRIP, H1-2, ARHGAP19, MDP1, USP15, STK26, IRF2BP1, NUP50, INCENP, GTF2I, RBM25, PPP1R7, ZNF800, S100A13, EIF2S2, MCMBP, MAPK14, HNRNPC, SMAP1, ZRANB2, PFKL, MAPT, HECTD4, COX7C, MAP4K5, XPO1, MYOF, RECQL, PEX19, RAB7A, PPP1R12A, SACS, BCL10, DENND4C, CLTC, SLC44A2, PCYT1A, ADAT1, ATXN2, FAM110C, PSME3, RRP36, CLASRP, GPRC5A, EIF4ENIF1, SP110, TNK2, BAD, DOCK7, SHARPIN, FBRSL1, RBM27, EXOSC5, SNX2, HNF1B, AKAP8, NOPCHAP1, PLEC, KRT6B, SPAG9, PTBP1, FYCO1, IST1, YAP1, SLC61A1, MCM4, AAK1, KNOP1, RARA, STAM, TOP3A, CDC42EP1, TMEM63A, HCFC1, USP45, U2SURP, EAF1, ARPP19, RBMXL1, MPLKIP, TMEM131, NOC2L, LMO7, PPP3CA, CHD8, PTPN13, PIMREG, TMEM245, TLE3, CIRSR, MAP2K4, PLPP3, SLC66A2, KMT2D, LRRFIP1, PAPOLG, RRM2, RAB29, CDK11B, ROBO1, NAB2, ZNF609, DCAF15, TRIM56, SMG8, RBM15, MARK4, HSPA1B, HNRNPK, ZNF644, DDX17, FNBP1, CDC40, NCKAP5L, AGTPBP1, PKP2, SRSF6, ANXA4, SLK, SMARCC2, PPP1R14B, HNRNPH1, ZNF106, RGL3, CENPV, CLASP2, ZCCHC8, EPHA2, E2F8, FXR1, FNDC3B, MLX, KRT19, DDX21, RETREG3, LMNB2, HNRNPM, IRF3, CRK, DCP1A, MBOAT2, PKP4, PPP2R3A, RBM6, TOR1AIP1, UBR4, RGPD5, MAFF, NCOR2, RRBP1, PALM2AKAP2, BNIP3, PNKP, ARID4B, RPS28, GTSE1, KDM5C, RAPH1, ASPH, HMGCR, DNAJC8, NARS1, CASP8AP2, RIPOR1, SRRM2, TENT4B, IBTK, PBRM1, UNG, TBC1D22A, RAB21, MRGBP, DDX10, DAB2IP, POM121L2, FAF1, SPAG7, MAP2, DAXX, TBC1D10B, STMN1, TOP2B, BRD2, TTYH3, LIMCH1, PPP1R9A, CBS, TMEM214, PNISR, POF1B, WIPF2, SETD2, MTA1, CAPN2, STK17A, JAG1, BRMS1, SOS1, PPP1R13L, AMOTL1, DCK, FAM111B, CAP1, SKA3, RASAL2, NUCLEOLIN, TRNP1, MCM3AP, KIAA0319L, PRR12, PIK3AP1, PALLD, PHKA2, PRKAA1, TCEAL4, H2AX, PCDH1, MAST4, FRYL, CDC25B, STAU1, ABCF2, TNS3, PLLP, HIVEP1, PHF3, RBM8A, WEE1, SMAD2, MXRA7, PTGES3, COG1, RRAGC, PPM1G, HMGA2, ITGB8, ATP1A1, GORASP2, TAF6, RAD23A, INTS12, RBBP4, CAP2, SPTBN1, ENAH, CUL4A, ACTB, COPB1, LARP6, SRSF10, CREM, METTL2B, UMPS, CCDC120, RPL34, CTNND2, RYBP, MAP7, JUP, KHSRP, CPSF6, SLC39A11, WDR13, MINDY1, LARP1B, TUBA4A, TPX2, TMEM51, CTDSPL, FBXW11, DOCK6, CDC20, FNBP4, NOP14, PHF20, PHLDB2, H2AC7, UBE2V1, APIP, ZNF217, IPO11, SNRPA1, COPE, APBA1, DST, FBXO46, SF1, MAP4K4, CEP43, HSPB1, WDR11, XBP1, DFFA, MYEF2, FBXO38, REV1, DNAJB1, CCAR2, PACSIN3, NFXL1, RIF1, BCL2L13, EEPD1, LIG3, SDCCAG8, CDKN2AIP, ZNF696, AHNAK2, DCAF8, HIRA, UCK2, ZMYM4, VRK3, CDT1, RPS6KA4, TBC1D5, PCM1, CUL9, SOWAHC, ORC1, DPYSL3, MLLT3, FHIP2B, HOMER3, PHLDB1, TGOLN2, NRBP2, EEF1D, IRF2BP2, CHAF1A, DSG2, ISCA1, LRATD2, KTN1, RTKN, MSL1, HTATSF1, NUP153, CBX5, CDK11A, SORBS3, FBXO28, TPD52, ILKAP, SLC35B2, L3MBTL3, GTF2F1, NSFL1C, PXN, PDLIM2, CLSPN, WASL, CCNYL1, BAIAP2L1, LEMD3, NF1, USP4, AGFG1, CTDSPL2, SSRP1, ZFC3H1, SEC22B, PEX14, EDC4, MAPK6, PDCL, MIGA2, MYO5B, SLC26A2, RBBP6, CNKSR1, COBLL1, KDM3B, DDX41, ZKSCAN7, ZFP91, RRN3, JPT1, RIOK2, HNRNPA2B1, MLF1, C19orf33, ETS1, CELF1, TERF2, WAC, PKN2, CBX8, FRMD6, LRWD1, PACS1, NXF1, PRRG4, NUP88, SERF2, CEP131, RBM39, TJP1, PARP12, NIFK, EHD2, PAK2, FGD6, TTK, DCAF5, HUWE1, TRA2B, C1orf226, ARHGAP12, POTEA, ANXA2, GNL3L, VAPA, EHBP1L1, HNF4A, DHX34, MAPK3, INTS3, EXO1, MRTFB, ISCU, FAM131C, LARP4, DDX24, SACK1B, DTD1, MAVS, KHDRBS1, ANP32A, MAGED2, PUS7, COG7, STK39, APRT, EMC4, UBAP2, MYH9, NOP58, FOXP1, IFIH1, ZNF516, MACF1, SFN, WWC1, ARFGEF3, LRCH1, DAG1, ETV6, MRE11, CNP, NUSAP1, TFAM, PEAK1, BCL2L12, TP53RK, PCYT2, FMNL2, HRNR, SP100, CLDN4, HERPUD2, SMC3, ITGB4, ACIN1, GOLGA5, C2CD5, FNBP1L, DCAF1, THRAP3, SUPT16H, RABL6, SMARCE1, TLE1, RUNDC1, TUT4, ADAM17, AFF4, ORC2, UFD1, SSB, SERPINB2, KLC4, UBE2E3, XRN2, NEK4, MTCL1, CIAPIN1, BMS1, PPP1R16A, NFIB, CNOT3, SSH3, ATXN2L, CAMSAP3, FKBP5, POLE, FUBP3, CFAP36, PPHLN1, ANLN, KIFC1, ZNF185, NDC80, PDLIM4, ARHGEF26, RPL19, RFX5, SF3A3, TK1, PYGO2, ESYT1, PWP1, ARHGEF10, GABARAPL2, HDAC9, LMNA, RPS26, SLC16A3, ATP13A3, KIFBP, SF3B1, PNN, ILF3, INAVA, PSMA5, KRT23, BCLAF3, MYO18A, UBAP2L, SPDL1, TMSB10, ING5, DBN1, CEP350, CAMK2D, PARN, CFL1, SLC12A2, GPBP1L1, H3-3A, SETDB1, MAGI1, ABI2, MTREX, RPL12, PNPO, XRN1, POU2F1, PRPF3, AKIRIN2, RTN3, PPP1R10, TAF7, BRAP, SLCO4A1, GRK5, MOCS2, DDX20, OAS2, SMC1A, SLC45A4, IFIT3, NRBP1, DYNC1LI1, NCBP1, CHD2, ZBTB7A, MAP2K3, ARFGAP2, PPP1R11, TRRAP, HSPBP1, JUND, HAUS6, NUCKS1, CDKL5, NSD2, AFAP1, TCF12, VPS4B, POGZ, INF2, SNW1, SYNRG, SH3KBP1, HDAC4, NRG1, RANBP1, RPA2, CRB3, HLA-B, SRC, NFATC4, MECP2, LAD1, SYTL3, RAB3GAP2, RPL21, HIPK3, ZNF768, UTP14A, BAZ2A, CWC25, TAF15, RPRD2, PRP4K, DEPDC1B, ARHGEF5, PUS1, AFAP1L1, KANSL3, PKMYT1, RIPK1, DPYSL2, PRAG1, PHF8, TRIOBP, MBP, VDAC2, LUC7L3, CHTF18, CKAP5, PPP1CB, CUL4B, NEDD4L, NELFE, HTT, GMIP, KRI1, ANXA13, WRNIP1, E2F7, GOLGA4, LTV1, TANK, G3BP1, MYO1E, ZNF511, NAP1L4, SH2D4A, POM121C, ARHGAP32, CGN, FERMT1, TGFB1I1, MYADM, METTL16, POLR1F, ERBB2, HID1, HOOK1, PLEKHG3, MARCKSL1, POM121, KIF1B, EPS15, WDR62, TIAM2, CTR9, NR3C1, ZBED1, CRACD, TCEA1, GOLPH3, MIS18BP1, RELL1, RICTOR, NCK1, TJP3, ARHGEF11, MTX3, CDK1, TASOR2, NTHL1, DCAF6, STAT3, HDAC5, PLEKHA3, KIF20B, WASHC2C, ALG3, MAP1B, JUN, ZC2HC1A, RPL11, FYTTD1, GTPBP4, PRKCA, SIPA1, WDR37, LSM12, SIN3A, PGRMC1, SH3BP4, KIAA1217, BAG3, CAMKK2, CCSAP, SFPQ, GATAD2A, EEF1B2, NCBP3, GBF1, INO80E, PIK3CA, SRSF7, VIM, SEC23IP, ALDOA, VASP, PAICS, SCAMP3, CEP170, PKP3, LBR, DMAC2, TOR4A, CFAP97, CSDE1, DNTTIP2, OBI1, ACACA, VIL1, DIDO1, AMPD2, SPAG1, DEPDC1, ZBP1, AFDN, INTS1, STX18, JMJD1C, MAP3K15, CUX1, MZT2B, MAF1, CDK16, ZBTB21, RPS3, BUB1, CNOT12, ABLIM3, RSF1, CIT, GSK3B, EZH2, ECT2, RPS8, CCDC9, PPP1R18, MAPK1, H3-7, OGFRL1, PRPF38B, ZZZ3, EHBP1, NUP214, BTF3, CDK12, HNRNPD, USP8, COG3, GEMIN5, PPFIA1, MAGED1, TCF20, RAD50, TUBA1A, CD44, H1-3, TFPT, TCP1, EI24, PRKCE, NAV2, SLC29A2, MBD2, ZNF414, TRIM29, AHNAK, UBE2J1, MDN1, CLK1, MARK3, TBC1D1, SELENOK, UGP2, CLCN7, BICD2, FARP1, CWC22, RALBP1, GOLGB1, MET, SLC19A3, SMARCC1, TPRN, LYN, DCBLD2, AKTIP, YES1, ZNF740, EIF5B, MELK, SAMD4A, ZC3H7A, MSL3, PTGES2, JMJD6, ARHGAP35, HSD17B4, USP54, MVB12A, WNK2, SCRIB, RPS6, YEATS2, EPHB2, ARHGAP27, N4BP1, TNFRSF21, CLASP1, TMEM201, RBM7, SNX1, MACROH2A1, AKR1C3, RASSF7, ESF1, FOXO3, FCHO2, DNAJC5, NUFIP2, UPF1, ACSS2, TRAM1, BPTF, KIAA1671, OAS1, ABL1, AEBP2, SNX29, OSBPL8, CTTNBP2NL, PRMT6, WDR44, SEPTIN7, PLEKHA4, MON1B, HNRNPA1L3, CCDC6, AHCTF1, SLC39A6, RPS10, RAP1GAP, PRPF40A, SRCAP, TOM1L1, LGALSL, OCLN, RER1, SLC16A1, TSC2, CASP6, POLR2M, FAM120A, ARHGAP39, OTUD7B, ARFGAP1, ANKRD11, IGF2BP2, SLIRP, HABP4, USP14, NUP98, SMG1, SUN2, RIC1, IQGAP3, BAG6, QSER1, GEMIN6, SMG9, MATR3, PTK7, GALNT4, TAB3, SEMA4B, DDX50, F2RL1, PPAN, EXOC1, ASPSCR1, GEMIN4, C9orf40, ZMYM3, RAB11FIP3, BRPF1, SMARCAD1, RMI2, TFAP4, IFI6, BCR, ZNF22, SAFB2, DESI1, TPD52L2, ABI1, CCNY, YBX3, PACSIN2, ZBED4, MDC1, C6orf132, SRFBP1, DDX46, WWC2, SNX14, NPM1, EDC3, AHR, ZDHHC5, EGFR, ZC3HC1, PRKDC, NOP56, TMC5, LCK, ITPRID2, FAS, POLR1A, EPS15L1, RAB11FIP1, EXPH5, ADRM1, DEF6, ARHGEF12, DOT1L, STOML2, SACK1H, IKZF3, CCDC88A, PLEKHA7, NMT1, DAPK1, HNRNPDL, GART, ARGLU1, NOB1, ATRX, RMI1, ZFP36L1, BCL9L, COL19A1, SLU7, TBC1D4, RBM14, IFI16, ARHGEF2, ARAF, TOE1, ARHGEF18, NKAP, RCAN3, HNRNPU, PRKD1, NCAPH, DSP, ACLY, GIGYF2, BICC1, APC, TIMELESS, FARP2, KIAA1143, FANCI, CHCHD3, YOD1, PAK4, RNF20, PYM1, CENPF, TPD52L1, OTUD3, TNRC18, GPRC5B, TXLNA, GJB1, KIAA0930, HNRNPUL2, NCAPD3, NDE1, CCZ1, RETREG2, CLIP4, PSME3IP1, SHANK2, DTX3L, NBEAL2, CYFIP1, MTMR6, TCEAL3, RBCK1, KRT20, U2AF2, F11R, ARHGEF7, CAMKK1, BCAR1, DOP1B, SLC3A2, EYA3, OSMR, ZNF629, EZR, DALRD3, NUP188, RBL2, OPHN1, BAZ1B, RBPMS, RALY, LEMD2, TRIT1, PPP2R5C, GLYR1, RBM26, ZC3H14, PRRC2C, FLVCR1, SLBP, ZNF280C, CD276, ULK1, FGFR4, NUP62, DBR1, KLF10, MYCBP2, CCDC43, PLIN5, ACAP2, SSH2, ESS2, TRA2A, PLEKHH3, UBA1, DMXL1, CENPA, PAPOLA, SLC7A6OS, ATAT1, CARMIL1, IMPDH2, KCNK12, FBXO42, PML, EPS8, POC5, SLC7A5, CDC5L, DEK, TP53BP1, TUBA1C, GTF3C2, MARK2, GTF3C1, VILL, ACSL4, GGCX, ERC1, PRDM2, BEND3, SHKBP1, GATAD2B, AHCYL2, ATXN10, CIRBP, TRAF4, ORC6, RUNX1, ATF2, TRIM47, PSMD1, FBXO6, JPT2, FNTA, MAP4, ZMYND8, SOAT1, MAGI3, BAP1, NFATC2IP, ADNP, SLC12A7, PTPRJ, PACC1, SCFD1, MAPKAPK3, GRHL2, WDR33, TSLIG3A, SEC16A, SHROOM3, TAOK2, ATAD2, ENSA, MCM6, CRKL, ESYT2, NBEA, STARD13

Column: mmc5.xlsx-Sheet1-GeneSymbol; mmc5.xlsx-K-means_clusters-GeneSymbol
Caption: 3-, 6-, 12-, 24-, and 48-h post-infection (hpi), related to Figures 1 and 3, **Table S4. List of differentially acetylated proteins and acetylation sites identified in Calu-3 cells infected with SARS-CoV-2/ Trondheim-S15/2020 strain at time intervals 3-, 6-, 12-, 24-, and 48-h post-infection (hpi), related to Figures 1 and 3**  Table S4. List of differentially acetylated proteins and acetylation sites identified in Calu-3 cells infected with SARS-CoV-2/ Trondheim-S15/2020 strain at time intervals 3-, 6-, 12-, 24-, and 48-h post-infection (hpi), related to Figures 1 and 3
Genes (90): GOT2, STMN1, KRT23, S100A10, HSPA8, TPI1, NPM1, SUCLA2, KRT7, RPL14, SPTAN1, RHOC, HSPA1B, MYH9, PSMA5, HSP90AA1, RPS25, TUBA1A, PGP, HNRNPD, ALDOC, RPS11, HSP90AB1, H2BC5, HNRNPU, RPL27A, ACTN1, PRDX1, ACADVL, EIF5A2, ANXA2, HSP90B1, CFL1, H1-2, H2AZ1, HNRNPA1, H2BC13, YWHAQ, TRIM33, HSPA5, YWHAB, H2BC18, GAPDH, SCP2, LMNA, ANXA4, S100A6, MSN, H2BC21, SFN, KRT2, NUCLEOLIN, HSPE1, TPM3, EEF1A1, H3C1, H2BC12, YWHAZ, RPS27A, CDK1, ALDOA, RPL23A, PKM, UBE2N, KRT17, MDH1, EEF1B2, TKT, RPL13A, FLNA, KRT8, RPL7, H1-3, TMSB4X, RPL34, PACSIN2, LRRC59, ACTN4, VIM, H2BC14, ENO1, H2BC3, PPIA, EZR, ANP32A, ILF3, KRT19, H4C1, PSAP, H1-4

Column: mmc3.xlsx-Sheet1-Gene_Symbol
Caption: 3-, 6-, 12-, 24-, and 48-h post-infection (hpi), related to Figures 1 and 2, **Table S2. List of differentially expressed proteins identified in Calu-3 cells infected with SARS-CoV-2/ Trondheim-S15/2020 strain at time intervals 3-, 6-, 12-, 24-, and 48-h post-infection (hpi), related to Figures 1 and 2**  Table S2. List of differentially expressed proteins identified in Calu-3 cells infected with SARS-CoV-2/ Trondheim-S15/2020 strain at time intervals 3-, 6-, 12-, 24-, and 48-h post-infection (hpi), related to Figures 1 and 2
Genes (216): INSIG2, RNF5, LAMB3, GTSF1, TNFRSF12A, IGHMBP2, OASL, SELENOS, TGOLN2, ADAM9, PLAU, CHCHD2, TOMM7, TTC38, CGGBP1, KMT2C, CTSA, NOTCH3, RPL37A, SPINT2, CD99, CNBP, MIF, TINAGL1, H3-3B, PKIB, EIF1, GBP4, OAS2, P3H4, ISG15, GMNN, KIF2C, POLR2I, SP110, RPS27A, SDC4, TRIM22, SCAF1, TMSB15A, CCN1, AMD1, LAMA3, RRM1, CPD, ATAD2, SERPINC1, LYZ, UBE2S, ITM2B, GRN, WWP2, BACH1, TIPIN, TFE3, SPP1, VAMP8, MORF4L1, SPTY2D1, DNAJB6, VGLL4, CTSD, CD74, PIGR, RNF14, TPX2, TK1, SDC1, ROMO1, TP53, PUM2, MORF4L2, RLIM, PCLAF, RBM3, KRT9, CDK1, CNOT8, APP, COPA, PRC1, IFIT3, MX2, P4HA2, RPL36AL, UBE2J1, UBE2T, RARA, PHPT1, TAX1BP1, DDR1, TMSB10, GUCY1B1, DCAF6, ZYG11B, KLK6, AHSG, LAMC2, CCN2, TMEM33, PMEPA1, RPL38, SOD3, PTGS2, CCNB1, HSBP1, ZC2HC1A, CDC20, YTHDF2, TPP1, ASPM, MCOLN2, MIS18BP1, TLCD1, PIGO, RPL22L1, RARRES1, MTFR1, CLIP4, TMSB4X, NUSAP1, HRNR, LAMA4, CXCL5, SACK1D, WWTR1, STARD7, POMP, CYBA, AREG, LEPROT, QSOX1, CKS1B, SERPINA3, CWF19L2, MMP24OS, LIMD2, LGMN, F3, TGFB1I1, ARLN, DLGAP5, ENSA, OAS1, EZR, HMCES, GHITM, BTF3, FAM3C, ORMDL3, WBP2, RNF115, LAMB2, TFRC, HSPB1, CSTB, PTTG1, ZFAND6, ECT2, PCDH1, ANLN, IFIT1, FTH1, TOR1AIP2, ATOX1, PPFIBP1, ZNHIT1, TYMP, PEA15, IFIT2, TRAPPC1, RPL10, GLG1, AURKA, BRMS1, SCD, MEA1, MARK3, EREG, RPS29, PWWP2A, HDAC5, STMN1, MDK, BLTP3B, PSME3IP1, IFIH1, JUNB, SAMD9, ARL6IP1, UCKL1, CKAP2, NYNRIN, TVP23B, RRM2, RPL26L1, TCEAL4, UBE2C, CNOT2, PPT1, SMTN, RNF169, MX1, FAM186A, LHX9, MPZL1, IGFBP7, PJA2, TFEB, EIF4EBP1, AHR, MYO19, KIF20A, WDR4, RACGAP1, TTC9
